Paper: PMC1386690
Gene lists read by software from the paper's tables and supplementary files (Rummagene). Names were converted to human gene symbols, whatever the organism studied; row order is not kept.

Column: 1471-2407-6-33.nxml--Gene
Caption: we examined expression of all nine genes by FH status in this study (Table **4**)  mRNA expression of nine genes in ESCC patients by family history of uppergastrointestinal cancerSPARCFADDFascinCOL7A1CK4TGM3ECM1PPLEVPL
Genes (8): COL7A1, ECM1, EVPL, FADD, KRT4, PPL, SPARC, TGM3
